Gene lists read by software from the paper's tables and supplementary files (Rummagene). Names were converted to human gene symbols, whatever the organism studied; row order is not kept.

Genes (5): RECQL5, WRN, RECQL, BLM, RECQL4
Column: cmar-10-6649.nxml--RecQ_family
Caption: the five RecQ DNA helicase family members and histopathological grades of the breast cancers. **Table 5**  Correlation of RecQ-member mRNA expression with OS in different TP53 statuses of breast cancer patientsRECQLWild typeBLMWRNRECQL4RECQL5

Paper: PMC6287649
